Source: Rummagene, which extracts columns of genes from supplementary tables. Genes are given as human symbols even where the study used another organism, and not in the table's order.

Genes (537): STK4, SAMD3, ZNF80, SLAMF7, SLC2A6, FYB1, GBP5, RASGRP2, FAM78A, FCRL5, BTLA, SLA, INSL3, PIK3CD, TIGIT, PLEKHO1, CTLA4, DUSP2, MS4A1, GFI1, LPXN, B2M, C1orf162, HLA-DQA1, CCR7, PLCG2, GIMAP5, INPP5D, WDFY4, TRIM22, RCSD1, AMPD1, ITGB2, FCN1, MEI1, ZBED2, FDCSP, IL2RA, CCR5, RASSF4, PATL2, ITGB7, FASLG, ARHGAP25, KLRG1, SIGLEC14, CD300LF, PPP1R14C, WIPF1, APOBEC3H, RELT, STK17A, EPSTI1, BATF2, SLC15A3, BCL11B, IKZF3, CLEC9A, DCANP1, LCK, RASAL3, MALL, RAC2, HLA-DRB1, P2RY14, FCGR3A, ZBP1, SELPLG, NKG7, DOCK8, VNN2, CLEC4A, TCL1A, P2RY6, TNFAIP8, C2, MET, COL4A4, TFEC, CD96, FCRLA, MYO1G, HLA-A, FPR3, CD8A, IDO1, LILRB4, CASP1, IL32, ANGPTL4, SCIMP, CLEC7A, ITK, ITM2A, ADA2, PVRIG, IL18RAP, LY75, GPR65, SELL, PDE6G, TMEM156, LYN, APOC1, STAG3, PLAC8, DAPP1, IFI16, CYTH4, CD1B, HMSD, ST8SIA4, EVI2A, CPNE5, TNFRSF8, POU2AF1, TRIM29, HCST, CD5, BCL2A1, CFP, P2RX5, ACTR3, TIMD4, KLRC1, LAG3, SAMSN1, MCOLN2, MAL, TAGAP, FGD2, LAT, PARVG, MARCHF1, CCR2, LILRB2, SIRPG, NPL, SHISAL2A, SOCS1, IRF1, CIITA, CD1E, TNFRSF9, CD37, DOK3, CXCR4, NCKAP1L, IFI44, LY96, CHI3L1, TAP2, SERPINB9, KLRC4, IL12B, RNASE6, RGS18, KIF21B, CD19, TNFRSF13C, LTB, CCL4, HAVCR2, PDCD1, LILRB1, PTCRA, CD79B, VSIR, PPP2R2B, NFKBIE, NCF1, CXorf65, GZMH, DNASE1L3, ICAM3, MS4A6A, CD6, NIBAN3, LAIR2, TRAF3IP3, MYO1F, CHST11, OAS2, GABRP, NLRP1, PLA1A, BIN2, SLAMF1, SPI1, PSMB9, TAP1, HLA-DMB, PTGDS, ARHGAP30, PNOC, IFNG, ASB2, IL18R1, ASS1, RASSF5, FGL2, RGL4, KRT6C, LAP3, XCL1, CDC25C, HLA-DMA, STAMBPL1, IL21, PMCH, KCNAB2, SLC9A9, SAMD9L, CD7, SAA1, CLNK, ADAM28, ACAP1, CDH3, GRAP2, DPEP2, APOL1, FCER1G, P2RY8, BTN3A2, FYN, CDC42SE2, LCP1, JCHAIN, CRABP1, EBI3, EVI2B, GCSAM, ETV7, TRABD2A, TLR1, CD247, KLRK1, SH2D1A, CSF2RB, TRAT1, CD274, TTC24, NLRC3, F5, MLKL, CXCR5, IRF8, C16orf54, GABRE, CCL21, HLA-DRA, ADGRE2, WNT10A, UBD, GAB3, PSME2, HCLS1, ARAP2, LILRA3, CAMK4, GIMAP4, SNX20, GIMAP6, TNFSF13B, IGSF6, CMPK2, VPREB3, ITGAL, BEND4, TBX21, CD74, AOAH, CD84, IKZF1, CST7, CRYAB, IL10RA, TNFSF14, RSAD2, CCR8, GHRL, SNAI3, CD48, TNFRSF17, CTSW, MFNG, ABI3BP, CNR2, GNLY, CXCL11, HLA-DPA1, ADAM19, VAV1, ABI3, CALHM6, TDO2, GPR183, CTSC, MIA, HLA-B, GIMAP7, RTP4, UBASH3A, SAA2, CXCL10, LGALS2, IL7R, CARD16, ZBTB32, GZMB, CCR4, CR2, KLHDC7B, S1PR4, SEMA4D, BTK, KRT6B, KLRD1, LAMP3, NFE2L3, FERMT3, CXCR3, CD70, CCL19, HCK, HLA-DQB1, IFIH1, CCR1, SRGN, CLIC2, IDO2, KLHL6, ABCB1, LIMD2, CD3G, PIK3AP1, CD52, IRF4, CD3E, ZAP70, IRAG2, ZNF683, GPR171, HLA-DQA2, CCL5, GPSM3, HLA-DOA, MAP4K1, LST1, TOX, STK17B, PSTPIP1, SCML4, FMNL1, IL21R, ADCY7, DOCK10, GPR132, GPR174, HLA-DPB1, TBC1D10C, KLRB1, TASL, GIMAP8, CXCL9, SEL1L3, TCF7, COL4A3, SELP, THEMIS, PLEK, LAX1, BTN2A2, AIF1, CXCL13, STAT1, ANGPT1, ITGAX, TYROBP, NCF4, RASSF2, HLA-E, KCNJ10, CD3D, CD2, ROPN1, CHRDL1, MNDA, PAG1, SIGLEC10, AURKA, FOXP3, SPOCK2, CASP10, FLI1, STK10, C1QA, HTRA4, CYBB, RAB33A, SLAMF6, IL2RB, SASH3, JAK3, DENND1C, TIPE2, CLEC10A, IL4I1, ICOS, JAML, AKR1C1, HLA-DOB, SP140, PTPRCAP, TSPAN32, RUNX3, HLA-DQB2, AKNA, SLC19A3, GPR84, PIK3CG, ADAMDEC1, LCP2, BMP6, VCAM1, PTGDR, BLK, C1QB, DOCK2, PTPN22, SAA4, AIM2, LAPTM5, SIT1, SLC7A7, KLRC3, BANK1, GIMAP1, GNGT2, LILRA4, CD28, ITGA4, NCR3, IL18, TRPV2, CD38, TLR10, FCRL3, STAT4, TIFAB, CCL17, KCNA3, GPX3, RIPOR2, PLA2G7, INTS6L, CD8B, CD226, ARHGAP9, CORO1A, CD69, TARP, EGFR, GPR18, TXK, SLAMF8, CYTIP, JAKMIP1, SPIB, IL18BP, LEMD1, LILRB3, ICAM1, PRDM1, PTGER4, PTPN7, TMC8, CD53, HVCN1, TNIP3, TRAF1, NCF2, TROAP, CD27, FCRL1, SPN, ARHGAP15, SH2D2A, APOBEC3G, IFI30, MPEG1, CXCR6, CRTAM, BCL11A, HAPLN3, PARP15, TNFAIP3, PCOLCE2, CALB2, ARRDC5, GMFG, TMEM273, IL2RG, GIMAP2, PARP14, AGAP2, SLA2, PRDM8, TNFSF8, FCRL2, GZMA, BIRC3, HLA-F, GBP1, FAM89A, PIM2, C1QC, OASL, PLCB2, TLR2, CD83, PYHIN1, CARD11, NLRC5, GBP4, GZMK, PTPRC, CTSS, PRKCQ, IL15, CD40LG, EOMES, PRKCB, DEPP1, ZNF831, COTL1
Column: 13073_2021_880_MOESM3_ESM.xlsx-c_Co-expressed_genes-c_Genes_co-expressed_positively_or_negatively_with_miRNAs_of_each_cluster
Caption: = 297 and The Cancer Genome Atlas (TCGA) Breast Invasive Carcinoma cohort (n = 4**3**)  Additional file 3. a) Overview and annotation of the 119 mimQTL miRNAs. b) Overview and annotation of the 26,746 mimQTL CpGs. c) Genes found positively or negatively correlated to miRNAs of each cluster (mRNA-miRNA Spearman correlation > 0.4 or <-0.3, respectively, in both the Oslo2 and TCGA cohorts). d) Enrichr [33] Pathway enrichment (KEGG 2019 Human database) of genes positively (top) and negatively (bottom) correlated to miRNAs of each cluster. e) miRNA expression correlation to the Nanodissect [34] lymphocyte infiltration score, the xCell [35] fibroblast infiltration score, and ESR1 mRNA expression. f) Differential expression of miRNAs between clinically relevant breast cancer groups. g) Results from generalized linear modeling (GLM) of miRNA expression as a multivariate function of lymphocyte and fibroblast infiltration and ESR1 mRNA expression. h) Pathway enrichment using Enrichr [33] of genes mapped to the CpGs of cluster 1 according to the Illumina HumanMethylation450k array. i) ChromHMM [37] enrichment of genomic regions mapped to the CpGs of cluster 1 and 2. j) Pathway enrichment using Enrichr [33] of genes mapped to the CpGs of cluster 2 according to the Illumina HumanMethylation450k array. k) Table of 273 unique mimQTL associations with 69 unique CpGs residing in miRNA super-enhancer regions. l) Long-range loops overlapping with mimQTLs residing on the same chromosome. m) Correlation between the Global Methylation Alteration (GMA) score and 119 mimQTL miRNAs in the Oslo2 and TCGA cohorts. n) TargetScan [52] in silico predicted miRNA-target interactions for Global Methylation Alteration (GMA) score-correlated miRNAs and epigenetic regulator genes (conserved and non-conserved sites considered)

Genes (481): HLF, ADAMTS8, C1QTNF3, SCN2B, TSPAN7, ACTA2, EGR1, LAMA2, ZNF423, ADIPOQ, LRRC32, OLFML2B, PDE7B, ECM2, ZNF469, SH3D19, LMTK1, PRRX1, PROS1, JAM3, ANKRD29, SNAI2, SCARA5, CXCL12, FIBIN, DNASE1L3, PPIC, PTGFRN, SYNE3, ALDH1L2, SPOCK1, ATP1A2, PRDM6, TSHZ3, IL17B, RELN, SFRP1, CAPN6, BGN, COL10A1, NTF4, LRRC70, PHYHIP, SPMIP8, FREM1, SEMA3D, CDO1, VCAN, CCN2, SOX17, NRXN2, PODNL1, GLT8D2, FSTL1, ABCB1, ZCCHC24, GPRASP1, LAMB1, KLF9, SPRY2, CILP, CD36, ISM1, PAMR1, ADAM33, ABCA8, HOXB5, PDGFRB, MSRB3, ALX4, LRRC15, FOSB, ZFHX4, TIMP2, PTPN21, F13A1, PDGFD, PGM5, GRIA4, AK5, LAYN, CLDN5, LHFPL6, PLCXD3, MXRA8, DKK3, ALKAL2, SSPN, KL, LMOD1, NSG1, SEMA3G, COL8A2, IGDCC4, SPRY1, HOXB3, COL6A2, TNS1, GSTM5, IRX1, CAVIN1, THY1, DACT1, DACT3, LRRN4CL, PI16, COL5A3, PEAR1, COL6A1, SAMD5, TDRD10, HOXA4, PRR5L, TWIST2, MMP23B, MEIS2, CLXN, EBF1, FKBP7, ASTN1, ANGPTL2, SMIM3, FBLN1, ADH1B, C7, HOXA2, FAM162B, CTHRC1, TPST1, LUM, CDC20B, RHOJ, COL1A1, DCN, SH3PXD2A, ADH1C, PRKD1, TESC, BICC1, ASPA, TGFB1I1, CACNA1G, PRICKLE1, CAVIN2, FAT3, AQP1, LIFR, HSPA12B, TMEM100, SPON1, PDE1A, CCN4, FCER1A, COL16A1, TNN, PLP1, CCNO, WDR86, COL17A1, S1PR1, PDE2A, LRP1, PLIN1, FOXJ1, SH3PXD2B, SLC7A3, FBN1, COL12A1, SRPX2, ZC3H12B, SGCD, COL6A3, CNRIP1, SCN4B, ECSCR, EMILIN1, STAC2, MMRN1, MFAP4, PURG, MXRA5, HPSE2, GLIS1, COL5A1, ANTXR1, CAV1, HOXB4, FZD7, COL1A2, RNF186, PIK3C2G, SMYD1, IGF1, ANGPTL7, CCDC8, P4HA3, CFD, LCN6, C6, ZNF521, ITGA5, NEFH, AVPR2, KERA, TAGLN, SNCAIP, MYLK, PTN, CYTL1, BNC2, LDB2, MRGPRF, CPZ, EDNRA, SFRP2, LAMP5, PCOLCE, SCN7A, LAMA4, RFX8, GJB2, TMEM130, NEFL, GREM1, THSD1, CCL14, MAOA, FLNC, ZEB1, SORCS2, ITGA10, SERPINF1, HAND2, GALNT15, MMP2, GLI2, NOX4, HOXA7, CYYR1, TNFAIP6, NEFM, GXYLT2, ITGA11, OGN, LOXL2, MICU3, MEOX2, EMCN, KCNMB4, TMEM119, PLSCR4, GPX8, PALLD, HOXD3, HOXB2, CTSG, CHRDL1, RERGL, TGFB3, CH25H, KLK4, ACACB, TXNIP, COPZ2, SAA1, JAM2, ECRG4, MATN3, OSR1, SHE, ST6GAL2, LRRC17, NDN, OMD, EBF3, HTRA1, DLK2, EDNRB, CLEC3B, LRRN3, ISLR, CNTN1, FOXN4, GRP, MYCT1, ADAMTS16, TAC1, FAM110D, IGF2, FN1, FRZB, ITGBL1, SYN2, CDH11, CORIN, PELI2, SSC5D, POSTN, ADAM12, MAGEL2, VEGFD, PHLDB1, NPR1, ADH1A, HOXB6, FAT4, PIK3R1, PTPRB, LHX6, GDF10, FOXF2, NAP1L3, TMEM132C, ADAMTS6, PDK4, RAPGEF3, TNXB, COL14A1, PODN, SELP, CLEC11A, GEM, PLIN4, NREP, PLPP1, SLIT3, MAMDC2, IL33, LOXL1, CCDC80, ARHGAP28, FRMD6, ATOH8, BHLHE41, HOXA3, ABCA6, SEMA5A, GRID1, KANK2, PDGFRL, VSNL1, PLPP4, LUZP2, EDN3, ADCY4, SMAD9, GPX3, COL3A1, ANKRD35, SFRP4, NRG1, ENPP2, NKD2, BTNL9, ADGRA2, SOX10, IRAG1, MMP16, CERCAM, VWF, DPYSL3, COMP, COL5A2, SLC24A2, AOC3, PDE1C, LPAR1, RECK, GLI1, CMTM3, KCNJ16, CPXM1, IGSF10, PGAP4, CLDN11, ITGA7, ANGPTL1, SLC27A6, SCARF2, SPON2, LIPE, GAS7, AEBP1, ARMH4, FGF7, ASPN, EFEMP2, TRPC1, SLCO2A1, MGARP, SRL, FERMT2, PCDH18, RYR3, WIF1, HIC1, FHOD3, FEZ1, FAP, THBS2, CNN1, FAM107A, PLAC9, SPARC, ITIH3, GNG11, SYNM, PTPRD, RBMS3, MYH11, ADGRL4, LOX, BMX, RUNDC3B, C1QTNF6, HMCN1, MEOX1, NUAK1, INMT, LTBP2, CIDEA, COL8A1, CRISPLD2, BOC, DST, EPAS1, GPIHBP1, FABP4, CIMIP1, TSHZ2, SPARCL1, FHL5, GPR146, PCSK5, CCDC178, FMO2, SLIT2, ITM2A, ZFPM2, IGFBP7, GREM2, PALMD, ABLIM2, SCN3B, CYS1, CNIH3, FST, NALCN, TFPI, TNNT3, RUNX1T1, MRC2, NR2F1, CSDC2, TCEAL7, ACKR1, CLEC14A, CTSK, FXYD1, BHLHE22, SVEP1, KIT, PAK5, ITIH5, CPEB1, NGFR, TEK, ENTREP2, TAMALIN, FLRT2, PID1, TMEM88, RASGRF2, NID1, XKR6, CD300LG, F2RL2, TIMP4, AKAP12, CILP2, NID2
Column: 13073_2021_880_MOESM3_ESM.xlsx-c_Co-expressed_genes-Unnamed_2

Genes (89): GFRA1, TFF3, PTPRN2, ATOSA, CREB3L4, ST8SIA6, FOXA1, ERBB4, TSPAN13, GIN1, HOXC10, KIF12, XBP1, EFCAB6, SUSD3, CCDC170, RET, TCEA3, ACADSB, SLC44A4, HID1, MLPH, ZNF552, ZNF396, TMEM26, PTGR3, TSPAN1, LRBA, RIMKLA, PTP4A2, BCL2, TMEM144, HOXC8, SLC39A6, CHDH, ELAPOR1, BTRC, MARVELD2, KIFBP, RABEP1, ESR1, WWP1, ATP8B1, GALNT7, SPDEF, RNF103, HOXC13, HPN, FAM174A, C9orf152, KIF13B, EVL, HOXC4, HOXC5, ZNF214, TREM1, TFF1, TBC1D9, RUNDC1, CIPC, NME5, P4HA1, HOXC12, SPEF2, DCPH1, TTC8, GATA3, ERGIC1, HOXC11, SPATA6L, LRIG1, ZBTB42, EXOC6, DNAJC12, SETBP1, STC2, CACNA2D2, MYB, ZNF91, DCTN4, PEX19, NAT1, PGPEP1, AGR3, AGR2, NUDT12, LZTFL1, DYNC2H1, ZG16B
Column: 13073_2021_880_MOESM3_ESM.xlsx-c_Co-expressed_genes-Unnamed_4

Genes (367): DEGS2, CA12, EARS2, KDM4B, MRFAP1L1, MSI2, IFT54, GALNT7, TOM1L2, RNF103, PNPLA4, LETM2, CXXC5, MTERF2, CAPS2, TTC36, FOXA1, KCND3, CPLX1, COQ7, APLN, SPEF2, ADCY6, KCNJ11, DNAH7, CFAP69, SCUBE2, FAM241A, ZBTB42, SYT9, INPP4B, SLC40A1, KIF13B, LEO1, AGTR1, MYH11, MAGED2, EEIG1, AP1AR, SPATA17, RAB30, AR, RUSF1, DNAJC1, SYNE4, SCN4B, RAI2, PLIN5, DRC10, PGGT1B, BRD8, ZER1, ABHD1, TKFC, COG2, BBS4, ERGIC1, SUOX, LRRC73, AGR2, RAB11FIP3, PTPN21, MAMDC2, RASL11A, CXCL12, P4HTM, KRT37, RAB40C, POC5, SOX12, ZNF214, PIK3R1, LAMB2, PEX19, TNS2, TCEAL7, GPD1L, ANKRD30B, NXNL2, ADAMTS5, WDR31, REEP5, RHOJ, LCMT2, RBMS3, FUT8, NTN4, GIN1, RMND5B, RUNDC1, GMPR2, LMNTD2, KIF9, TTC28, ZMAT1, SLC1A2, BUB3, GFRA1, KLHDC9, TRIM3, MAN2B2, ABLIM3, IKBKB, REPS2, ZNF546, LMX1B, C1orf21, EPHX2, ABCA3, PRKAG1, RAD17, TOGARAM1, NPHP1, TTC39A, CREB3L4, RAB17, USP19, GPR160, DYNLRB2, HEXIM2, APBB2, TRAM1L1, ECRG4, ZNF875, CAPN8, SPATA4, CEP290, INTU, EFCAB6, TESMIN, GTF2IRD2, ZSCAN32, ATP5MC2, HACD3, VPS39, CHST15, TP53INP1, DCPH1, NAT1, STARD10, VPS37C, TMBIM4, CANT1, FAM174A, BCL2, PEX11A, TFF1, SPG11, KCTD6, MLPH, NOSTRIN, CCDC159, PIGQ, ZG16B, PRLR, RBKS, CFAP184, SLC24A1, IL6ST, LRRC46, TBC1D19, XBP1, FAM120A, PPM1J, ATOSA, PRKAB1, TCEA3, FBP1, DYNC2LI1, TCTN1, KRT222, TCTN2, C3orf18, COX6C, ZNF552, NR2E3, SPOPL, IQCH, CYBRD1, TAPT1, RABEP1, CELSR1, SLC39A6, GSTCD, LMOD1, DNAI7, SIDT1, ZFP2, SIAH2, FRY, AAGAB, LRIG1, CCDC40, NBR1, AGBL2, CHL1, ZNF814, LONRF2, ZNF20, CX3CR1, PIP, FAM161B, AGR3, RNASE4, FAH, CASZ1, CALCOCO1, FRS2, MARVELD2, NECTIN2, C5AR2, TBC1D9, NEK10, SYTL2, KIF12, GREB1, KATNIP, SCN7A, FANCF, CYB5D2, SPDEF, PHYHD1, TMEM254, CIRBP, SH3D19, CPEB2, MISP, ZNF385A, PIERCE1, GPRASP2, BTRC, MCCC2, ZBTB4, AFF3, LRBA, TJP3, SLC44A4, KLHL12, ZKSCAN2, PARD6B, SLC7A13, SPATA6, ARFIP2, TPRN, FAM47E, DNAH6, CCDC24, CHAD, RALGPS1, HPN, ZNF785, FANK1, SLC1A4, MAPT, BTD, CACNA2D2, RSPH1, ALAD, ELOVL5, SERPINA11, ZFAND4, DNAJC16, ZNF24, MYT1, HSDL2, ABAT, MRTFB, ZNF629, APPL2, AKR7A3, SPATA20, ARFIP1, FBXW4, SUDS3, REEP6, PGR, CFAP70, SLC22A5, FMO5, FAAH, POLR3E, PNPLA7, ADGRB2, NPRL2, SFXN2, CCDC170, ARHGEF38, IFT140, CRACDL, FBXO36, DECR2, CFAP157, ORAI3, ZMYND10, KLHDC1, CYB5A, SERTAD3, KICS2, FSIP1, SLC19A2, EVL, NPNT, CLBA1, WWP1, SSH3, AKR7L, NKAIN1, ESR1, TSPAN13, FAM114A2, BBS1, ATP8B1, CYP4B1, QNG1, DNAAF4, ACOT4, THSD4, MAST4, PLEKHF2, ARF3, BBOF1, TTC8, ALDH6A1, TAF9B, CYB5D1, GAMT, PLA2R1, ACOX2, DALRD3, STK36, SH3RF2, KRT18, DNAJC12, CRIP1, SPRYD3, TOM1L1, ZNF446, RAD50, UBR7, DRC3, PARN, HID1, ZNF587, RPH3AL, WDR19, C2orf15, TMC4, ZNF764, RBM5, ANXA9, GNG12, ARSG, SRARP, DCTN4, CMYA5, ERI2, PDE11A, PCP2, MORN4, SCN2B, IL20RA, NME3, TNS1, CEP126, SMIM14, MYO5C, ZNF500
Column: 13073_2021_880_MOESM3_ESM.xlsx-c_Co-expressed_genes-Unnamed_7

Genes (223): FBXO43, HM13, STIP1, RAD51AP1, SLC25A19, CDC25A, POLQ, MCM5, ELOVL5, PLK1, CKAP2L, BUB1B, NEIL3, CHEK1, KIF2C, SHCBP1, SPC24, HASPIN, DSN1, RNFT2, BIRC5, SACK1D, KPNA2, CENPE, HMMR, TK1, MTFR2, TOP1, HPRT1, MAD2L1, LIG1, CHAF1B, EME1, CCNB2, GINS1, MMP1, PCNA, SGO1, STIL, C21orf58, IDE, FOXM1, CENPA, NUSAP1, C6orf136, DEPDC1, NUF2, MYBL2, ZNF576, TCF19, KIF11, ARHGAP11A, SKP2, CDC45, CENPM, NEK2, DLGAP5, USP18, TACC3, CKAP5, GRM8, BICDL1, NUP210, MCM10, FANCA, HMGB3, KIF14, PTTG1, PBK, TEDC2, CENPN, ABHD12, LRP8, AGO2, PRR11, SPC25, CENPO, HSPD1, ESRP1, RFC4, ALYREF, LARP4, CACYBP, WDR62, CENPU, CDT1, ARHGEF39, UBE2T, GINS2, OIP5, MELK, UCKL1, RECQL5, KIF15, ARL6IP1, FAM111B, AURKB, CCNE1, TRIP13, PLAU, RRM2, RAD54L, DTL, CCNB1, NCAPG, UNG, CDCA2, IQGAP3, GTSE1, CDC7, RUMY4, GRHL2, ASPM, BUB1, PSMD12, MKI67, KIF23, CENPI, HDAC10, ANLN, EIF2AK1, PIMREG, EZH2, SELENOI, TYMS, CDKN3, RAD21, CCDC18, DUS1L, TREM1, CHAF1A, CENPF, RMI1, MCM2, RAD51, TUBG1, BLM, POLD1, METTL2A, AURKA, HEATR3, KNTC1, DIAPH3, TMEM158, FOXK2, KHK, E2F2, KIF4A, CA9, GCDH, DEPDC1B, ASF1B, CENPK, CLSPN, PKMYT1, HJURP, CDC20, HMGB2, TIGD3, PARP10, CDC25C, CYC1, SPAG5, CDCA5, NDC80, TIMELESS, KNSTRN, CDK1, AUNIP, CIT, PARPBP, ZNF367, AVL9, STMN1, TICRR, UBE2C, DSCC1, SMC4, HAGH, CENPW, MASTL, ESPL1, ATAD2, GRAMD1A, RNASEH2A, KIFC1, SKA1, E2F1, COL11A1, RECQL4, DCAF13, YWHAB, SKA3, FEN1, CEP55, PTDSS1, NARF, TRIM59, CCNE2, TROAP, PRC1, UHRF1, LMNB1, RACGAP1, KIF20A, CDCA3, PSMC3IP, DDX11, CCNA2, GPSM2, TTK, CKS2, ZWINT, UBE2S, KIF21A, CDCA8, MCM4, FANCI, TPX2, EXO1, PIF1, PCLAF, GTF2H3
Column: 13073_2021_880_MOESM3_ESM.xlsx-c_Co-expressed_genes-Unnamed_9

Genes (755): C1QL4, JPT1, KCNK12, FES, SLC25A19, NOTCH1, GLIPR2, CEP55, ARSB, NUP93, S100A8, CCNE2, IL33, SPARCL1, BRCA2, TMEM65, P2RY6, CTSV, KIFC1, ACTR2, SLAMF8, H2AX, KCNH8, SELP, HPSE2, RAB5IF, KCNN4, KCNK5, BCL2L12, FAT1, ANKRD29, GLS, NUF2, SCARA5, FAM20A, TMEM43, UNC93B1, SERPINF1, UBXN2A, ANKS6, RFWD3, UTP4, CHST11, ERO1A, S1PR1, CFD, KLHL29, ATOH8, CDT1, DSC2, PPARD, SH2D3C, EBF1, LHFPL6, HES6, ZNF438, PLA2G7, ASPM, KIF23, DSCC1, CCNA2, NRXN2, HASPIN, ABCA8, RANBP1, NCS1, PDXK, ACE2, NCOA7, ADA, CENPI, DNASE1L3, TCF7L1, EIF4EBP1, S100A3, TUBA1B, CFP, PDE7B, MYO9B, FAM110D, PSMD12, KNSTRN, HK3, ALG3, NABP1, IFRD1, CCNB2, RARRES1, HACD1, CPNE2, PPARGC1B, MELK, TICRR, ST8SIA1, CSK, ADH1C, S100A9, GPM6B, FZD9, NT5DC2, TXNIP, BUB1, TTK, CDC45, CYB5R3, BIRC5, PTDSS1, MICALL1, VSIR, RAMP3, GIMAP5, LRRC59, GDF10, CDK1, GYPC, SINHCAF, TTYH1, ZBED2, ENY2, TNFRSF1B, MRPL12, SACK1D, SLC25A37, ADAM17, MCTP1, LDHB, CASP3, OIP5, IL15RA, CDC25A, IFFO1, LY6D, FABP4, PSMG1, RUNX3, ACTN1, CTSA, PI16, SURF4, TRIP13, TMT1A, PELI1, CSRP2, COLGALT1, ZBTB4, SPHK1, RASIP1, MAPK4, NPR1, TNFRSF10D, LMNB1, PTCHD1, WNT6, ACTB, RBMS1, SLC15A1, HJURP, SERPING1, CHST3, FPR3, FAXDC2, LRIG3, SPRY1, PRC1, AIF1L, FANCB, TIMM8A, POLQ, SCPEP1, NARF, MTHFD1L, ST6GALNAC3, DMD, GIMAP8, TMC6, AKT3, KNL1, PLCG2, VWF, MEOX2, MRPS5, IGF2BP3, IRAK1, PROM1, PPP1R18, CD300LG, SF3B3, PSMD7, LIMS2, PDK4, FAM171A1, TCF19, CHRDL1, VPS37B, APOBEC3A, DNMT3A, CYTL1, EMP3, SLC35C1, PLK4, ECRG4, TUBA1C, NCAPD2, CKAP2L, E2F1, GIMAP1, SEMA3G, ONECUT2, KIF15, CDIN1, CHGA, GINS1, NUSAP1, LPAR6, KIF20A, PTPN14, NFIB, GIMAP7, HYCC1, CORO1C, VGLL1, STIL, SPAG5, TACC3, PLK1, CIB2, GINS3, PLOD1, TRIP10, SMCO4, ANLN, IL11RA, HSPA12B, DEPP1, CST3, HIGD1B, LRP8, IL2RA, VIPR2, RUMY1, PLIN2, PLAGL1, NOP53, DEF8, BUB1B, PKMYT1, RRM2, CDCA7, ASPA, PFN1, CDCA3, UHRF1, ACACB, CAPN11, INMT, TMEM132C, CMC2, SERPINB5, PIM1, PLCH1, EDN1, FERMT1, PI3, A2M, EBP, MVD, AVEN, E2F8, NEK2, EIF2AK2, SERPINH1, FOXM1, PDSS1, CENPN, TIMP4, PLIN4, ICAM2, NFIL3, AURKA, AADAT, NDC80, PPP1R14C, PPP1R14B, DSE, EPHB1, DBF4, CDC42EP1, MOB3B, IGBP1, GABRP, TSHZ2, SLC52A2, RCC1, MEAK7, CHI3L1, CLSPN, VAC14, ADRM1, IL3RA, PLTP, PAK1IP1, RAD51, EBF3, CHST7, MCM5, FOXC1, NXPH4, TXNRD1, ENO1, DEPDC1B, SLCO2A1, C1R, CX3CL1, CCDC150, NTRK2, MYO1E, BOP1, BCL11A, APOD, B3GNT3, CLTCL1, TPX2, JRKL, APBA2, ALYREF, MEOX1, KRT14, PLPP3, CENPE, PLD1, ACOT9, PARPBP, ATP1B2, ZWINT, ATP1A2, PDE9A, TCOF1, CDC20, ALKAL2, PRR11, CDKN3, EHD1, MAST4, BICD2, ZEB2, NGFR, SOD2, AQP9, COL11A2, AGO2, ANKRD11, FOXO1, ARHGEF4, MAOA, TUBB6, ADCY4, AGTR1, TSPO, UBE2T, LYPD1, MFGE8, CDH3, TBX19, FABP5, PLEKHO2, ZNF695, PML, GPRC5B, CENPM, FCER1A, RUNDC3B, TUBB, FXYD1, ZC3H18, ID4, NCAPG, RASAL1, CYYR1, PEDS1, CENPW, SPC24, CDC25B, STAC, LMNB2, SLC6A14, BBOX1, EPHB6, EPSTI1, HMMR, ANTXR2, SKA3, WARS1, AQP1, EME1, ENPP2, EMC8, MT1X, TYRO3, PKP1, PSMA7, SLC16A3, CYRIB, CELF2, KCTD12, RCAN1, LOXL4, CDC25C, FYN, ZNF366, KIFC3, H3C2, FAM162B, TTC7A, JAM2, PRKX, UBE2S, TEK, CCDC137, SLC43A3, HRC, RNF125, GSN, AURKB, CHAC1, TCN2, CDCA5, HPDL, CYP27C1, ATP11B, S1PR2, KIF2C, KIF11, PLPP1, LIX1L, MAML2, WNT5B, PDE2A, CAVIN2, CLEC14A, ENG, ST3GAL6, MSL3, CAVIN4, LAMA2, VASN, TLR9, LHX2, SOX17, CLCN5, CCDC82, MARCO, GRK6, ISCU, RHCG, FSCN1, NHSL1, PNP, GSTP1, ADGRL4, DOCK11, POLD1, INPP1, CXCL1, CENPA, RAB6B, ANXA1, PLCXD3, CTPS1, RBP7, UBE2C, DEPDC1, CLEC3B, EMILIN2, TNFRSF21, TMSB10, GM2A, MAP2K3, SMTN, STK38, ADH1A, RAPGEF3, SAPCD2, TESC, GLI1, NUDT1, ARL4C, EZH2, NXN, FREM1, FANCI, CENPO, RGS5, MAP7D3, MMP7, CCL14, CARD6, LRRC70, GPIHBP1, DNAJB11, AGPAT4, FLNA, WWTR1, ITM2A, DTD1, LYN, RELT, PSAT1, MCM10, C5orf46, SEMA6D, LIFR, TGFBR3, APEX2, PRMT2IP, FMNL2, ADGRG6, AARS1, PHGDH, EGFLAM, MET, MKI67, RASSF4, LEMD1, CLDN5, MYBL2, KARS1, ARPC5L, PIF1, IGF2BP2, CDCA8, L3MBTL4, INAVA, ABCG2, VIM, CDCA2, MCM4, NUDT8, RTKN2, TNNT3, S100A10, MMP1, ITPRIP, ACTR3, KIF4A, IL4I1, KIF18A, SLC18B1, MTFR1, PRG2, ABCD1, RELN, YBX3, PDAP1, SAMD4A, CLIC5, CHST2, SAA1, MND1, PECAM1, GPRASP1, SPTBN2, GCH1, FAM107A, RGS19, ECE2, VSIG10L, SPNS2, ESPL1, IGF1, USB1, SIRPA, MALL, RIPK4, SEMA7A, SVEP1, SCN4A, HOMER3, GPC2, UNC13D, RERGL, WDR62, GABRE, GPR12, PTTG1, ADAM19, RAD54L, TGFBR2, STEAP4, BLM, CLIP2, MFNG, SH3BGRL3, MYH11, APOBEC3B, LBR, E2F3, PAMR1, CCNE1, UBE2A, RIN3, ITGA7, CLIP4, THBS4, GEN1, SPC25, TIMM50, CYP39A1, KRT16, SLC6A2, GPR146, HEATR3, EXO1, BMAL2, GTSE1, UPP1, UFD1, SLC7A5, MTFR2, EGFR, SCHIP1, BTNL9, SPRY2, PM20D2, DLGAP5, SGO1, RUMY4, CEBPB, DIAPH3, SCN7A, GAL, SRL, HLF, ACOT13, DZIP1, SCN4B, QKI, MYCT1, MICAL3, SHE, SHCBP1, RBM38, RSU1, AVPR2, HDIP1, MIA, MSANTD3, CLIC4, DCLK2, PXDC1, TRIM47, ABLIM3, TLR4, EN1, TBC1D31, CENPF, GNG11, NCK2, CHEK1, MPST, EDNRB, RGMA, NEIL3, GPR19, CD302, ADM, BTG3, B3GNT5, GIMAP6, E2F2, RRAS2, ADCY3, SLC68A1, PLS3, CHMP1A, MCM6, MRAS, PIR, TBC1D22A, SYNE3, MTSS2, EML4, EPHB2, HR, IFI30, CCDC178, KPNA2, MRGBP, RARRES2, CLDN11, ABCA6, SKA2, EMCN, ECSCR, ACSL4, MSN, TROAP, FABP7, CPLX1, CYRIA, ESYT3, RECQL4, CD1C, TMEM273, FBXL6, SLC10A3, CLCN4, UBE2E3, FGF11, ATP6V1C2, TNS2, BIN1, YWHAZ, HABP4, C7, PEAR1, LMO2, SHMT2, IL34, PTX3, G6PD, VARS1, FANCA, ABTB1, TNNI2, TFPI, VEGFD, HAPLN3, TSPAN7, ACKR1, CD34, GPR161, ARHGAP11A, KIF14, PPM1F, HAUS7, TNXB, PDHA1, RPS6KB2, SKP2, CHODL, SRPK1, S100B, MID1, RASA3, YBX1, PACC1, GAS2L3, SKA1, CBX2, C3, SNX1, DONSON, ETS1, ADH1B, CRYAB
Column: 13073_2021_880_MOESM3_ESM.xlsx-c_Co-expressed_genes-Unnamed_11

Genes (7): ELL2, SEMA3F, PLEC, FGD6, AOPEP, APOLD1, SREBF1
Column: 13073_2021_880_MOESM3_ESM.xlsx-k_miRNA_SE_CpG_mimQTLs-Unnamed_11

Genes (5): SCNN1A, HOXC6, HOXC10, HOXB3, LMTK1
Column: 13073_2021_880_MOESM3_ESM.xlsx-l_Long-range_loops-Unnamed_32

Genes (5): TET2, DNMT3B, TET1, DNMT3A, TET3
Column: 13073_2021_880_MOESM3_ESM.xlsx-n_TargetScan_pred-Unnamed_1

Paper: PMC8086068
